Paper: PMC11542024
Gene lists read by software from the paper's tables and supplementary files (Rummagene). Names were converted to human gene symbols, whatever the organism studied; row order is not kept.

Column: 12276_2024_Article_1323.nxml-Table_1-Unnamed_0; 12276_2024_Article_1323.nxml-Table_2-Unnamed_0
Genes (6): ATP5PF, F7, F3, F9, F10, F5
